Paper: PMC8273371
Gene lists read by software from the paper's tables and supplementary files (Rummagene). Names were converted to human gene symbols, whatever the organism studied; row order is not kept.

Column: 41392_2021_690_MOESM1_ESM.docx-1-Gene_name
Caption: were used for collecting serum. Demographic data of patients are summarized in Supplementary Table **S1**  Supplemental materials
Genes (27): SELE, DKK1, GAPDH, KLF1, KLF16, ANGPT2, KLF14, KLF7, NOS3, KLF9, KLF5, KLF15, GCLM, KLF3, KLF13, KLF8, KLF12, VCAM1, KLF6, KLF4, EDN1, KLF2, NQO1, KLF11, KLF10, KLF17, THBD

Column: 41392_2021_690_MOESM1_ESM.docx-2-Antibody_used
Caption: were used for collecting serum. Demographic data of patients are summarized in Supplementary Table **S1**  Supplemental materials
Genes (5): GAPDH, NOS3, ICAM1, VCAM1, KLF2
